Paper: PMC8863262 (part 3 of 3)
Gene lists read by software from the paper's tables and supplementary files (Rummagene). Names were converted to human gene symbols, whatever the organism studied; row order is not kept.

Column: pbio.3001317.s017.xlsx-Overlap_A375_549-Identifier
Genes (568): ACADL ACKR3 ACOT13 ACOX2 ACRBP ACYP2 ADAM12 ADAMTS12 ADCY1 ADGRF3 ADI1 ADO AGPAT4 AHNAK2 AK5 AK9 AKAP12 AKAP13 AKT3 ALDH4A1 ALDH5A1 ALPK2 AMACR ANKRD22 ANKRD52 ANKRD6 AOC3 APOC1 APOL3 AQP3 ARHGAP39 ARHGDIB ARHGEF5 ARL15 ARL6IP1 ARMC10 ARMC12 ARMH1 ATF5 ATOH8 ATP1A3 ATP6V1G2 AURKA AXL BACH2 BAIAP3 BAK1 BBS10 BCAR1 BCL2A1 BICC1 BMF BMP7 BNIP3L BPNT1 BRI3BP BSCL2 BZW1 C11orf71 C11orf86 C12orf76 C1QL1 C1QL4 C6orf120 C8orf58 CA2 CACNG7 CAP2 CASTOR1 CATSPERZ CBLB CBX7 CCDC15 CCDC167 CCDC88C CCL26 CCN1 CCN2 CCN5 CCNB1 CD40 CD82 CDC34 CDC42BPG CDIPT CDK16 CDKN1A CECR2 CELF6 CEND1 CEP295NL CFAP43 CFAP46 CGN CHRNA3 CHST12 CHST6 CIMAP3 CIMIP2C CITED2 CKMT1A CKMT1B CLIC4 CLIP2 CLIP4 CLN6 CLSTN2 CNOT3 COL11A1 COL12A1 COL5A1 COLQ COX15 COX6A1 CPA4 CPEB2 CPEB4 CPNE2 CPNE3 CRABP1 CREBRF CRISPLD1 CSF2 CTIF CTSO CXCL3 CXCL8 CYP26B1 CYP7B1 CYS1 DBF4B DCLK1 DCST2 DENND1B DENND2A DENND5B DEPDC1B DFFB DICER1 DIO2 DIXDC1 DMAC2 DMKN DNAJC1 DNAJC10 DNM3 DOCK2 DOCK3 DTX4 DUSP5 DUSP9 DYNLT3 EBF1 EBI3 EDN1 EMC6 EMILIN3 EPHA10 EPHB3 EPHB6 EPS8L1 ERFE ESYT3 ETS1 EVPL F2RL2 F8 FA2H FAM131B FAM149B1 FAM222B FAM227B FAM43A FAM47E FARS2 FAT3 FBLN5 FBLN7 FBXL20 FBXO10 FBXO27 FBXO6 FGD3 FGF1 FGF2 FHIP2A FLT4 FN1 FNDC3A FNIP2 FOXA3 FOXD3 FRAS1 FRK FRRS1 FRS2 FSTL1 FUOM FXYD7 FZD4 FZD9 GABARAPL1 GABRD GAL GALNT13 GALNT4 GBX2 GCHFR GCNT2 GDF15 GLIPR1 GLP2R GLUL GNA13 GPNMB GPR137B GRHL1 GRHL3 GRIN2D GTSE1 GXYLT1 H2AC25 H2BC21 H3C10 HABP4 HACD2 HAS3 HBP1 HBS1L HDAC4 HEG1 HERC5 HHIP HIPK3 HNRNPH2 HNRNPUL1 HSP90AA1 HSPA12A HSPG2 IDS IER3 IER5L IFNLR1 IGF2 IGF2BP3 IGFN1 IGSF9 IKZF4 IPO9 IRF5 IRS2 ITGA11 JADE2 JCAD JPH2 KCNIP3 KCNK3 KCNK5 KDELR3 KEAP1 KIAA0040 KIF2C KIRREL2 KLF7 KLHDC1 KLHL11 KLHL15 KLHL3 KPNA2 KPNA5 KRT15 KRT6A KRT80 KSR2 LAMC3 LARGE2 LHX6 LIN28B LIPC LMO2 LMX1B LNPEP LRP1 LRP3 LRRC49 LSR LYRM9 MAML3 MAP2 MAPK10 MAPKAPK2 MARCKS MATN3 MCF2L MCM7 MED24 METTL1 MIMS2 MKNK2 MLEC MMAA MMP24OS MNS1 MON1B MPRIP MSRB3 MT1F MT1X MTHFD2 MTRF1L MUC20 MVB12A MYOM1 MYPN N4BP3 NCS1 NEDD4 NEURL1B NFASC NGF NIBAN1 NID2 NKAIN1 NKD2 NLRP1 NMNAT2 NPB NR0B1 NR4A2 NRG4 NRIP3 NT5DC2 NTN5 NTSR1 NXPH4 NYNRIN OAF ODC1 OGFRL1 OLFML3 OLR1 OPN3 P2RY1 P3R3URF-PIK3R3 PACSIN3 PALD1 PALM3 PANX2 PAPPA PAQR9 PBXIP1 PDCD1LG2 PDE2A PDE7B PDGFB PDGFD PGBD5 PGM2L1 PHETA1 PIANP PIERCE1 PIK3AP1 PIK3R2 PIK3R3 PIM1 PKD2 PKP3 PLK1 PMF1 PMF1-BGLAP POC1B-GALNT4 PODXL POLA2 POLE2 PPM1H PPP1CA PPP2R3B PPP3CB PRADC1 PRAF2 PRIMA1 PRKCA PRR11 PRRT2 PRSS23 PSAT1 PSG4 PSORS1C1 PTK2 PTPRD PTPRH QTMAN RAB2B RAB39B RAB8B RADIL RAP2A RASAL1 RASGEF1C RBFOX2 RBM47 REPS2 REV3L RFC3 RILP RIMBP3 RNF125 RNF213 ROR1 RTEL1 RYR1 SAC3D1 SACK1D SAMD5 SAT1 SAXO4 SCARA5 SCD SCG5 SCN2A SCN3B SDC4 SECISBP2 SEMA3E SEMA3G SEMA7A SERPINB6 SERPINE1 SERPINI1 SFN SFT2D2 SGMS2 SH2D3A SIDT2 SKAP2 SKIDA1 SLC25A10 SLC25A32 SLC25A45 SLC2A4RG SLC30A3 SLC3A2 SLC41A3 SLC44A1 SLC45A1 SLC4A5 SLC4A8 SLC52A1 SLC52A3 SLC68A1 SLC6A17 SLC6A6 SLC7A5 SLC8B1 SLITRK5 SMPDL3B SMURF1 SNCA SNX29 SP4 SPATA12 SPMIP1 SRGAP1 SSRP1 ST3GAL3 STC1 STEAP1 STEAP2 STK17A STK38L STMN3 STON1 STON1-GTF2A1L STON2 STX1B SUFU SUSD2 SUSD4 SUV39H1 SYK SYNGR3 SYT11 SYT12 SYT7 TAGLN TARS2 TARS3 TBC1D5 TCF7 TDRD5 TENM4 TET1 TFCP2L1 TGFB1 TGFB2 TGFB3 TGFBR2 THBS1 TIMP2 TMED8 TMEFF2 TMEM130 TMEM145 TMEM178A TMEM187 TMEM221 TMEM255A TMEM38B TMEM51 TMEM54 TMEM70 TMEM87A TMEM87B TMOD2 TMT1B TMTC2 TNFAIP6 TNFRSF13C TNFRSF9 TNK1 TNRC6A TNS4 TOB1 TOX TRAF4 TRIM14 TRIO TRPM6 TSGA13 TSPAN2 TSPYL4 TSR2 TTC38 TTYH2 TUBB3 TUBB6 UBL3 UNC5B UPK2 USP2 VGF VMA22 WIPI1 WNT3 WNT7B XK ZBED1 ZBTB37 ZBTB4 ZC3H10 ZC3H6 ZCCHC17 ZDHHC23 ZFP1 ZFP57 ZFYVE9 ZMYND12 ZNF114 ZNF267 ZNF317 ZNF331 ZNF367 ZNF385A ZNF395 ZNF430 ZNF652 ZNF714 ZSCAN30

Column: pbio.3001317.s017.xlsx-Overlap_A375_549-gene_name
Genes (569): ACADL ACKR3 ACOT13 ACOX2 ACRBP ACYP2 ADAM12 ADAMTS12 ADCY1 ADGRF3 ADI1 ADO AGPAT4 AHNAK2 AK5 AK9 AKAP12 AKAP13 AKT3 ALDH4A1 ALDH5A1 ALPK2 AMACR ANKRD22 ANKRD52 ANKRD6 AOC3 APOC1 APOL3 AQP3 ARHGAP39 ARHGDIB ARHGEF5 ARL15 ARL6IP1 ARMC10 ARMC12 ARMH1 ATF5 ATOH8 ATP1A3 ATP6V1G2 AURKA AXL BACH2 BAIAP3 BAK1 BBS10 BCAR1 BCL2A1 BICC1 BMF BMP7 BNIP3L BPNT1 BRI3BP BSCL2 BZW1 C11orf71 C11orf86 C12orf76 C1QL1 C1QL4 C6orf120 C8orf58 CA2 CACNG7 CAP2 CASTOR1 CATSPERZ CBLB CBX7 CCDC15 CCDC167 CCDC88C CCL26 CCN1 CCN2 CCN5 CCNB1 CD40 CD82 CDC34 CDC42BPG CDIPT CDK16 CDKN1A CECR2 CELF6 CEND1 CEP295NL CFAP43 CFAP46 CGN CHRNA3 CHST12 CHST6 CIMAP3 CIMIP2C CITED2 CKMT1A CKMT1B CLIC4 CLIP2 CLIP4 CLN6 CLSTN2 CNOT3 COL11A1 COL12A1 COL5A1 COLQ COX15 COX6A1 CPA4 CPEB2 CPEB4 CPNE2 CPNE3 CRABP1 CREBRF CRISPLD1 CSF2 CTIF CTSO CXCL3 CXCL8 CYP26B1 CYP7B1 CYS1 DBF4B DCLK1 DCST2 DENND1B DENND2A DENND5B DEPDC1B DFFB DICER1 DIO2 DIXDC1 DMAC2 DMKN DNAJC1 DNAJC10 DNM3 DOCK2 DOCK3 DTX4 DUSP5 DUSP9 DYNLT3 EBF1 EBI3 EDN1 EMC6 EMILIN3 EPHA10 EPHB3 EPHB6 EPS8L1 ERFE ESYT3 ETS1 EVPL F2RL2 F8 FA2H FAM131B FAM149B1 FAM222B FAM227B FAM43A FAM47E FARS2 FAT3 FBLN5 FBLN7 FBXL20 FBXO10 FBXO27 FBXO6 FGD3 FGF1 FGF2 FHIP2A FLT4 FN1 FNDC3A FNIP2 FOXA3 FOXD3 FRAS1 FRK FRRS1 FRS2 FSTL1 FUOM FXYD7 FZD4 FZD9 GABARAPL1 GABRD GAL GALNT13 GALNT4 GBX2 GCHFR GCNT2 GDF15 GLIPR1 GLP2R GLUL GNA13 GPNMB GPR137B GRHL1 GRHL3 GRIN2D GTSE1 GXYLT1 H2AC25 H2BC21 H3C10 HABP4 HACD2 HAS3 HBP1 HBS1L HDAC4 HEG1 HERC5 HHIP HIPK3 HNRNPH2 HNRNPUL1 HOMEZ HSP90AA1 HSPA12A HSPG2 IDS IER3 IER5L IFNLR1 IGF2 IGF2BP3 IGFN1 IGSF9 IKZF4 IPO9 IRF5 IRS2 ITGA11 JADE2 JCAD JPH2 KCNIP3 KCNK3 KCNK5 KDELR3 KEAP1 KIAA0040 KIF2C KIRREL2 KLF7 KLHDC1 KLHL11 KLHL15 KLHL3 KPNA2 KPNA5 KRT15 KRT6A KRT80 KSR2 LAMC3 LARGE2 LHX6 LIN28B LIPC LMO2 LMX1B LNPEP LRP1 LRP3 LRRC49 LSR LYRM9 MAML3 MAP2 MAPK10 MAPKAPK2 MARCKS MATN3 MCF2L MCM7 MED24 METTL1 MIMS2 MKNK2 MLEC MMAA MMP24OS MNS1 MON1B MPRIP MSRB3 MT-ND6 MT1F MT1X MTHFD2 MTRF1L MUC20 MVB12A MYOM1 MYPN N4BP3 NCS1 NEDD4 NEURL1B NFASC NGF NIBAN1 NID2 NKAIN1 NKD2 NLRP1 NMNAT2 NPB NR0B1 NR4A2 NRG4 NRIP3 NT5DC2 NTN5 NTSR1 NXPH4 NYNRIN OAF ODC1 OGFRL1 OLFML3 OLR1 OPN3 P2RY1 PACSIN3 PALD1 PALM3 PANX2 PAPPA PAQR9 PBXIP1 PDCD1LG2 PDE2A PDE7B PDGFB PDGFD PGBD5 PGM2L1 PHETA1 PIANP PIERCE1 PIK3AP1 PIK3R2 PIK3R3 PIM1 PKD2 PKP3 PLK1 PMF1 PMF1-BGLAP POC1B-GALNT4 PODXL POLA2 POLE2 PPM1H PPP1CA PPP2R3B PPP3CB PRADC1 PRAF2 PRIMA1 PRKCA PRR11 PRRT2 PRSS23 PSAT1 PSG4 PSORS1C1 PTK2 PTPRD PTPRH QTMAN RAB2B RAB39B RAB8B RADIL RAP2A RASAL1 RASGEF1C RBFOX2 RBM47 REPS2 REV3L RFC3 RILP RIMBP3 RNF125 RNF213 ROR1 RTEL1 RYR1 SAC3D1 SACK1D SAMD5 SAT1 SAXO4 SCARA5 SCD SCG5 SCN2A SCN3B SDC4 SECISBP2 SEMA3E SEMA3G SEMA7A SERPINB6 SERPINE1 SERPINI1 SFN SFT2D2 SGMS2 SH2D3A SIDT2 SKAP2 SKIDA1 SLC25A10 SLC25A32 SLC25A45 SLC2A4RG SLC30A3 SLC3A2 SLC41A3 SLC44A1 SLC45A1 SLC4A5 SLC4A8 SLC52A1 SLC52A3 SLC68A1 SLC6A17 SLC6A6 SLC7A5 SLC8B1 SLITRK5 SMPDL3B SMURF1 SNCA SNX29 SP4 SPATA12 SRGAP1 SSRP1 ST3GAL3 STC1 STEAP1 STEAP2 STK17A STK38L STMN3 STON1 STON1-GTF2A1L STON2 STX1B SUFU SUSD2 SUSD4 SUV39H1 SYK SYNGR3 SYT11 SYT12 SYT7 TAGLN TARS2 TARS3 TBC1D5 TCF7 TDRD5 TENM4 TET1 TFCP2L1 TGFB1 TGFB2 TGFB3 TGFBR2 THBS1 TIMP2 TMED8 TMEFF2 TMEM130 TMEM145 TMEM178A TMEM187 TMEM221 TMEM255A TMEM38B TMEM51 TMEM54 TMEM70 TMEM87A TMEM87B TMOD2 TMT1B TMTC2 TNFAIP6 TNFRSF13C TNFRSF9 TNK1 TNRC6A TNS4 TOB1 TOX TRAF4 TRIM14 TRIO TRPM6 TSGA13 TSPAN2 TSPYL4 TSR2 TTC38 TTYH2 TUBB3 TUBB6 UBL3 UNC5B UPK2 USP2 VGF VMA22 WIPI1 WNT3 WNT7B XK ZBED1 ZBTB37 ZBTB4 ZC3H10 ZC3H6 ZCCHC17 ZDHHC23 ZFP1 ZFP57 ZFYVE9 ZMYND12 ZNF114 ZNF117 ZNF267 ZNF317 ZNF331 ZNF367 ZNF385A ZNF395 ZNF430 ZNF652 ZNF714 ZSCAN30

Column: pbio.3001317.s016.xlsx-Figure_5A-Unnamed_0; pbio.3001317.s016.xlsx-Figure_5A-Unnamed_12
Caption: Numerical values to generate the graphs can be found in the **S1 Data**  Numerical values used to generate the graphs, as indicated in the figures.(XLSX)  Click here for additional data file
Genes (5): AKT3 MCM7 PIK3CD PIK3R2 PIK3R3
